Source: Rummagene, which extracts columns of genes from supplementary tables. Genes are given as human symbols even where the study used another organism, and not in the table's order.

Genes (933): A1CF AAR2 AARSD1 ABT1 ACIN1 ACO1 ADAD2 ADAR ADARB1 ADAT1 ADAT2 AEN AFF4 AGO2 AGO3 AKAP1 AKAP17A ALKBH1 ALKBH8 ALYREF ANG ANGEL2 ANKHD1 ANKRD17 APEX1 APOBEC1 APOBEC3F APOBEC3G APTX ARL6IP4 ASCC1 AZGP1 BAZ2A BAZ2B BCDIN3D BICC1 BOLL BRCA1 BUD13 BYSL BZW1 BZW2 C1D CALR3 CARHSP1 CCAR1 CCAR2 CCDC59 CD2BP2 CDK5RAP1 CDK9 CELF1 CELF2 CELF3 CELF4 CELF5 CELF6 CIRBP CLASRP CLK1 CLK2 CLK3 CLK4 CLP1 CMSS1 CNBP CNOT10 CNOT11 CNOT4 CNOT6 CNOT6L CNOT7 CNOT8 CNP CPEB1 CPEB2 CPEB3 CPEB4 CPSF4 CPSF4L CPSF6 CPSF7 CRNKL1 CRYZ CSDC2 CSDE1 CSTF2 CSTF2T CWC22 DAZ1 DAZ3 DAZ4 DAZAP1 DAZL DCP2 DCPS DDX1 DDX17 DDX19A DDX21 DDX23 DDX39A DDX41 DDX43 DDX47 DDX49 DDX53 DDX54 DDX55 DDX59 DENR DGCR8 DGKQ DHX29 DHX30 DHX34 DHX37 DHX38 DHX57 DHX8 DIMT1 DIS3L DIS3L2 DKC1 DNAAF2 DNAJC17 DND1 DNTTIP2 DPPA5 DRG1 DRG2 DUS1L DUS2 DUS3L DUS4L DYNC1H1 DZIP1L DZIP3 EARS2 EEF1A2 EEF1B2 EEF1G EEF2 EEF2K EFTUD2 EIF1AD EIF1AY EIF1B EIF2B1 EIF2B2 EIF2B5 EIF2D EIF2S1 EIF2S2 EIF3B EIF3C EIF3D EIF3E EIF3G EIF3H EIF3I EIF3K EIF3L EIF3M EIF4A1 EIF4A3 EIF4B EIF4E EIF4E2 EIF4E3 EIF4ENIF1 EIF4H EIF5A EIF5A2 EIF5B ELAVL1 ELAVL2 ELAVL3 ELAVL4 ENDOV ENOX1 ENOX2 ERAL1 ERI2 ERI3 ERN2 ESRP1 ESRP2 ESS2 EWSR1 EXOG EXOSC1 EXOSC3 EXOSC5 EXOSC7 EXOSC8 EZH2 FAM120A FARSA FASTK FASTKD5 FBL FCF1 FMR1 FUBP1 FUBP3 FUS FXR1 FXR2 FYTTD1 G3BP1 G3BP2 GAPDH GAR1 GCFC2 GEMIN2 GEMIN8 GFM1 GFM2 GLE1 GNL2 GNL3 GNL3L GPATCH4 GRSF1 GSPT1 GTF2F1 GTF3A GTPBP10 HARS2 HDLBP HEATR1 HELZ HEXIM1 HEXIM2 HNRNPA0 HNRNPA1 HNRNPA1L2 HNRNPA2B1 HNRNPA3 HNRNPAB HNRNPC HNRNPCL1 HNRNPD HNRNPDL HNRNPF HNRNPH1 HNRNPH2 HNRNPH3 HNRNPK HNRNPL HNRNPLL HNRNPM HNRNPR HNRNPU HNRNPUL1 HTATSF1 IFIH1 IFIT1 IFIT2 IFIT5 IGF2BP1 IGF2BP2 IGF2BP3 ILF2 ILF3 INTS11 INTS12 INTS4 INTS7 IPO11 IPO5 IREB2 ISG20 ISY1 JAKMIP1 KARS1 KHDRBS1 KHDRBS2 KHDRBS3 KHSRP KIN KRR1 L3MBTL3 LARP1 LARP1B LARP4 LARP4B LARP6 LARP7 LCMT2 LEMD3 LIN28A LIN28B LRRFIP1 LSM1 LSM10 LSM11 LSM12 LSM14B LSM2 LSM3 LSM4 LSM5 LSM6 LSM7 LSM8 LUC7L LUC7L3 MAEL MAGOH MAK16 MARF1 MARS2 MATR3 MBNL1 MBNL2 MCM3AP MCTS1 METTL1 METTL14 METTL2A MEX3B MEX3C MEX3D MIF4GD MKRN1 MKRN2 MKRN3 MOV10L1 MPHOSPH6 MRM2 MRM3 MRPL1 MRPL10 MRPL12 MRPL16 MRPL21 MRPL23 MRPL27 MRPL28 MRPL3 MRPL30 MRPL33 MRPL34 MRPL37 MRPL38 MRPL39 MRPL4 MRPL43 MRPL44 MRPL46 MRPL47 MRPL50 MRPL51 MRPL53 MRPL55 MRPS11 MRPS14 MRPS15 MRPS16 MRPS17 MRPS18A MRPS18C MRPS2 MRPS23 MRPS24 MRPS25 MRPS26 MRPS27 MRPS31 MRPS34 MRPS35 MRPS5 MRPS6 MRRF MRTO4 MSI1 MSI2 MTHFSD MTIF3 MTPAP MTRF1 MTRF1L MTRFR MYEF2 NAA38 NANOS1 NANOS2 NANOS3 NCBP2L NELFE NFX1 NGDN NHP2 NIFK NIP7 NOA1 NOB1 NOC2L NOCT NOL10 NOL7 NOL8 NOLC1 NONO NOP10 NOP16 NOP53 NOP56 NOP58 NOP9 NOVA1 NOVA2 NPM1 NPM3 NR0B1 NSA2 NSRP1 NSUN3 NSUN5 NSUN6 NSUN7 NUCLEOLIN NUDT16 NUDT16L1 NUFIP1 NUFIP2 NUP42 NUTF2 NXF1 NXT1 NXT2 NYNRIN OAS1 PA2G4 PABPC1 PABPC1L PABPC1L2B PABPC3 PABPC4 PABPC5 PABPN1 PABPN1L PAIP1 PAIP2B PAN3 PAPOLA PAPOLG PARN PARP1 PARP10 PARP12 PARP14 PATL1 PCBP1 PCBP2 PCBP3 PCBP4 PDCD11 PDE12 PEG10 PES1 PHF5A PIH1D1 PIN4 PINX1 PIWIL1 PIWIL2 PIWIL4 PLRG1 PNLDC1 PNO1 PNPT1 PNRC2 POLDIP3 POLR2A POLR2E POLR2F POLR2G POLR2H POLR2I POLR2J POLR2L POP4 POP5 POP7 PPAN PPARGC1A PPARGC1B PPIE PPIL3 PPIL4 PPP1R10 PPP1R8 PPRC1 PPWD1 PQBP1 PRPF19 PRPF3 PRPF38A PRPF39 PRPF4 PRPF40A PRR3 PSMA1 PSPC1 PTBP1 PTBP2 PTBP3 PTCD1 PTCD2 PTGES3 PTRH1 PUF60 PUM1 PUM2 PUM3 PURB PURG PUS7 PUS7L PWP2 PYM1 QARS1 QKI QRSL1 QTRT1 R3HCC1L RAE1 RALY RALYL RAMAC RAN RARS1 RARS2 RAVER1 RAVER2 RBBP6 RBFOX1 RBFOX2 RBFOX3 RBM10 RBM11 RBM12 RBM12B RBM14 RBM15 RBM17 RBM18 RBM19 RBM20 RBM22 RBM23 RBM24 RBM25 RBM26 RBM27 RBM28 RBM3 RBM33 RBM34 RBM38 RBM39 RBM4 RBM41 RBM42 RBM43 RBM44 RBM45 RBM46 RBM47 RBM4B RBM5 RBM6 RBM7 RBMS1 RBMS2 RBMS3 RBMX RBMX2 RBMXL1 RBMXL2 RBMXL3 RBMY1A1 RBMY1E RBMY1F RBMY1J RBPMS RBPMS2 RC3H1 RC3H2 RCAN2 RCL1 REPIN1 REXO2 REXO4 REXO5 RIDA RNASE1 RNASE3 RNASE4 RNASE6 RNASE9 RNASET2 RNF113A RNF113B RNGTT RNMT RNPC3 RNPS1 RO60 RPF1 RPL10A RPL11 RPL13 RPL13A RPL14 RPL15 RPL17 RPL18 RPL18A RPL19 RPL21 RPL22L1 RPL23 RPL23A RPL24 RPL26 RPL26L1 RPL27 RPL27A RPL28 RPL3 RPL30 RPL31 RPL32 RPL34 RPL35 RPL35A RPL36 RPL36AL RPL37 RPL37A RPL39L RPL4 RPL5 RPL6 RPL7L1 RPL8 RPL9 RPLP0 RPLP2 RPP14 RPP25 RPP25L RPP30 RPS11 RPS13 RPS14 RPS15A RPS16 RPS19 RPS2 RPS20 RPS21 RPS24 RPS25 RPS26 RPS27 RPS27A RPS27L RPS28 RPS29 RPS3 RPS3A RPS4X RPS4Y1 RPS6 RPS7 RPS8 RPSA RPUSD3 RPUSD4 RRP1 RRP7A RRS1 RSL1D1 RSRC1 RTCA RUVBL1 RUVBL2 SAFB SAFB2 SAMD14 SAMD4A SAMD4B SAP18 SARNP SARS1 SART3 SATB2 SBDS SCAF11 SCAF4 SCAF8 SECISBP2 SEPSECS SERBP1 SETD1A SETD1B SETX SF1 SF3A1 SF3B2 SF3B3 SF3B4 SF3B5 SF3B6 SFMBT2 SFPQ SFSWAP SIDT2 SLBP SLIRP SLTM SLU7 SMAD1 SMAD3 SMAD4 SMAD5 SMAD9 SMG6 SMG8 SMN1 SMNDC1 SNIP1 SNRNP27 SNRNP35 SNRNP40 SNRNP48 SNRNP70 SNRPA SNRPA1 SNRPB SNRPB2 SNRPC SNRPD1 SNRPD2 SNRPD3 SNRPE SNRPF SNRPG SNRPN SNU13 SNUPN SPATS2L SPEN SRBD1 SREK1 SRFBP1 SRP14 SRP9 SRPRA SRRM1 SRRM2 SRRM4 SRRT SRSF1 SRSF10 SRSF11 SRSF12 SRSF2 SRSF3 SRSF4 SRSF5 SRSF6 SRSF7 SRSF9 SSB STAU1 STAU2 STN1 STRBP SUGP1 SUGP2 SUPT4H1 SUPT5H SUPT6H SUPV3L1 SYF2 SYMPK SYNCRIP SYNJ1 SYNJ2 TARDBP TDRD10 TDRD3 TDRD9 TDRKH TEP1 TFB1M TFIP11 TGS1 THG1L THOC1 THOC3 THOC5 THOC7 THUMPD1 THUMPD2 THUMPD3 TIA1 TIAL1 TIPARP TLR2 TLR3 TLR7 TLR8 TMEM63A TNRC6A TNRC6C TOE1 TOP3B TRA2A TRA2B TRIT1 TRMT1 TRMT10B TRMT10C TRMT112 TRMT1L TRMT2A TRMT44 TRMT61A TRMT61B TRMU TRNAU1AP TRNT1 TRPT1 TRUB1 TRUB2 TSEN15 TSEN2 TSFM TSLIG3A TSN TSNAX TSR1 TSR3 TTC14 TTF2 TUFM TUT1 TUT4 TXNL4A TXNL4B TYW5 U2AF1 U2AF1L4 U2AF2 U2SURP UHMK1 UNK UPF1 UPF3A UPF3B USB1 USP10 USP39 UTP11 UTP14A UTP14C UTP15 UTP23 WARS1 WARS2 WBP4 WDR3 WDR4 WDR5 XPO5 XPO6 XRN2 YARS2 YBX1 YBX2 YBX3 YRDC YTHDC1 YTHDC2 YTHDF1 YTHDF2 ZC3H10 ZC3H11A ZC3H12A ZC3H12B ZC3H12C ZC3H13 ZC3H14 ZC3H15 ZC3H18 ZC3H3 ZC3H4 ZC3H6 ZC3H7A ZC3H7B ZC3H8 ZC3HAV1 ZC3HAV1L ZC3HC1 ZCCHC17 ZCCHC24 ZCCHC7 ZCCHC9 ZCRB1 ZFC3H1 ZFP36 ZFP36L1 ZFP36L2 ZFR ZFR2 ZGPAT ZMAT2 ZMAT3 ZMAT5 ZNF239 ZNF346 ZNF473 ZNF638 ZNF74 ZRANB2 ZRSR2
Column: supp_gr.258848.119_Supplemental_Tables_S1-S8.xlsx-S1-sequence_information-Table_S1-_Sequence_information_for_Proteins
Caption: Supplemental Material

Genes (937): A1CF AAR2 AARSD1 ABT1 ACIN1 ACO1 ADAD2 ADAR ADARB1 ADAT1 ADAT2 AEN AFF4 AGO2 AGO3 AKAP1 AKAP17A ALKBH1 ALKBH8 ALYREF ANG ANGEL2 ANKHD1 ANKRD17 APEX1 APOBEC1 APOBEC3F APOBEC3G APTX ARL6IP4 ASCC1 AZGP1 BAZ2A BAZ2B BCDIN3D BICC1 BOLL BRCA1 BUD13 BYSL BZW1 BZW2 C1D CALR3 CARHSP1 CCAR1 CCAR2 CCDC59 CD2BP2 CDK5RAP1 CDK9 CELF1 CELF2 CELF3 CELF4 CELF5 CELF6 CIRBP CLASRP CLK1 CLK2 CLK3 CLK4 CLP1 CMSS1 CNBP CNOT10 CNOT11 CNOT4 CNOT6 CNOT6L CNOT7 CNOT8 CNP CPEB1 CPEB2 CPEB3 CPEB4 CPSF4 CPSF4L CPSF6 CPSF7 CRNKL1 CRYZ CSDC2 CSDE1 CSTF2 CSTF2T CWC22 DAZ1 DAZ3 DAZ4 DAZAP1 DAZL DCP2 DCPS DDX1 DDX17 DDX19A DDX21 DDX23 DDX39A DDX41 DDX43 DDX47 DDX49 DDX53 DDX54 DDX55 DDX59 DENR DGCR8 DGKQ DHX29 DHX30 DHX34 DHX37 DHX38 DHX57 DHX8 DIMT1 DIS3L DIS3L2 DKC1 DNAAF2 DNAJC17 DND1 DNTTIP2 DPPA5 DRG1 DRG2 DUS1L DUS2 DUS3L DUS4L DYNC1H1 DZIP1L DZIP3 EARS2 EEF1A2 EEF1B2 EEF1G EEF2 EEF2K EFTUD2 EIF1AD EIF1AY EIF1B EIF2B1 EIF2B2 EIF2B5 EIF2D EIF2S1 EIF2S2 EIF3B EIF3C EIF3D EIF3E EIF3G EIF3H EIF3I EIF3K EIF3L EIF3M EIF4A1 EIF4A3 EIF4B EIF4E EIF4E2 EIF4E3 EIF4ENIF1 EIF4H EIF5A EIF5A2 EIF5B ELAVL1 ELAVL2 ELAVL3 ELAVL4 ENDOV ENOX1 ENOX2 ERAL1 ERI2 ERI3 ERN2 ESRP1 ESRP2 ESS2 EWSR1 EXOG EXOSC1 EXOSC3 EXOSC5 EXOSC7 EXOSC8 EZH2 FAM120A FARSA FASTK FASTKD5 FBL FCF1 FMR1 FUBP1 FUBP3 FUS FXR1 FXR2 FYTTD1 G3BP1 G3BP2 GAPDH GAR1 GCFC2 GEMIN2 GEMIN8 GFM1 GFM2 GLE1 GNL2 GNL3 GNL3L GPATCH4 GRSF1 GSPT1 GTF2F1 GTF3A GTPBP10 HARS2 HDLBP HEATR1 HELZ HEXIM1 HEXIM2 HNRNPA0 HNRNPA1 HNRNPA1L2 HNRNPA2B1 HNRNPA3 HNRNPAB HNRNPC HNRNPCL1 HNRNPD HNRNPDL HNRNPF HNRNPH1 HNRNPH2 HNRNPH3 HNRNPK HNRNPL HNRNPLL HNRNPM HNRNPR HNRNPU HNRNPUL1 HTATSF1 IFIH1 IFIT1 IFIT2 IFIT5 IGF2BP1 IGF2BP2 IGF2BP3 ILF2 ILF3 INTS11 INTS12 INTS4 INTS7 IPO11 IPO5 IREB2 ISG20 ISY1 JAKMIP1 KARS1 KHDRBS1 KHDRBS2 KHDRBS3 KHSRP KIN KRR1 L3MBTL3 LARP1 LARP1B LARP4 LARP4B LARP6 LARP7 LCMT2 LEMD3 LENG9 LIN28A LIN28B LRRFIP1 LSM1 LSM10 LSM11 LSM12 LSM14B LSM2 LSM3 LSM4 LSM5 LSM6 LSM7 LUC7L LUC7L3 MAEL MAGOH MAK16 MARF1 MARS2 MATR3 MBNL1 MBNL2 MCM3AP MCTS1 METTL1 METTL14 METTL2A MEX3B MEX3C MEX3D MIF4GD MKRN1 MKRN2 MKRN3 MOV10L1 MPHOSPH6 MRM2 MRM3 MRPL1 MRPL10 MRPL12 MRPL16 MRPL21 MRPL23 MRPL27 MRPL28 MRPL3 MRPL30 MRPL33 MRPL34 MRPL37 MRPL38 MRPL39 MRPL4 MRPL43 MRPL44 MRPL46 MRPL47 MRPL50 MRPL51 MRPL53 MRPL55 MRPS11 MRPS14 MRPS15 MRPS16 MRPS17 MRPS18A MRPS18B MRPS18C MRPS2 MRPS23 MRPS24 MRPS25 MRPS26 MRPS27 MRPS31 MRPS34 MRPS35 MRPS5 MRPS6 MRRF MRTO4 MSI1 MSI2 MTHFSD MTIF3 MTPAP MTRF1 MTRF1L MTRFR MYEF2 NAA38 NANOS1 NANOS2 NANOS3 NCBP2L NFX1 NGDN NHP2 NIFK NIP7 NOA1 NOB1 NOC2L NOCT NOL10 NOL7 NOL8 NOLC1 NONO NOP10 NOP16 NOP53 NOP56 NOP58 NOP9 NOVA1 NOVA2 NPM1 NPM3 NR0B1 NSA2 NSRP1 NSUN3 NSUN5 NSUN6 NSUN7 NUCLEOLIN NUDT16 NUDT16L1 NUFIP1 NUFIP2 NUP42 NUTF2 NXF1 NXT1 NXT2 NYNRIN OAS1 PA2G4 PABPC1 PABPC1L PABPC1L2B PABPC3 PABPC4 PABPC5 PABPN1 PABPN1L PAIP1 PAIP2B PAN3 PAPOLA PAPOLG PARN PARP1 PARP10 PARP12 PARP14 PATL1 PCBP1 PCBP2 PCBP3 PCBP4 PDCD11 PDE12 PEG10 PES1 PHF5A PIH1D1 PIN4 PINX1 PIWIL1 PIWIL2 PIWIL4 PLRG1 PNLDC1 PNO1 PNPT1 PNRC2 POLDIP3 POLR2A POLR2E POLR2F POLR2G POLR2H POLR2I POLR2J POLR2J3 POLR2L POP4 POP5 POP7 PPAN PPARGC1A PPARGC1B PPIE PPIL3 PPIL4 PPP1R10 PPP1R8 PPRC1 PPWD1 PQBP1 PRPF19 PRPF3 PRPF38A PRPF39 PRPF4 PRPF40A PRR3 PSMA1 PSPC1 PTBP1 PTBP2 PTBP3 PTCD1 PTCD2 PTGES3 PTRH1 PUF60 PUM1 PUM2 PUM3 PURB PURG PUS7 PUS7L PWP2 PYM1 QKI QRSL1 QTRT1 R3HCC1L RAE1 RALY RALYL RAMAC RAN RARS1 RARS2 RAVER1 RAVER2 RBBP6 RBFOX1 RBFOX2 RBFOX3 RBM10 RBM11 RBM12 RBM12B RBM14 RBM15 RBM15B RBM17 RBM18 RBM19 RBM20 RBM22 RBM23 RBM24 RBM25 RBM26 RBM27 RBM28 RBM3 RBM33 RBM34 RBM38 RBM39 RBM4 RBM41 RBM42 RBM43 RBM44 RBM45 RBM46 RBM47 RBM4B RBM5 RBM6 RBM7 RBM8A RBMS1 RBMS2 RBMS3 RBMX RBMX2 RBMXL1 RBMXL2 RBMXL3 RBMY1A1 RBMY1E RBMY1F RBMY1J RBPMS RBPMS2 RC3H1 RC3H2 RCAN2 RCL1 RDM1 REPIN1 REXO2 REXO4 REXO5 RIDA RNASE1 RNASE3 RNASE4 RNASE6 RNASE9 RNASET2 RNF113A RNF113B RNGTT RNMT RNPC3 RNPS1 RO60 RPF1 RPL10A RPL11 RPL13 RPL13A RPL14 RPL15 RPL17 RPL18 RPL18A RPL19 RPL21 RPL22L1 RPL23 RPL23A RPL24 RPL26 RPL26L1 RPL27 RPL27A RPL28 RPL3 RPL30 RPL31 RPL32 RPL34 RPL35 RPL35A RPL36 RPL36AL RPL37 RPL37A RPL39L RPL4 RPL5 RPL6 RPL7L1 RPL8 RPL9 RPLP0 RPLP2 RPP14 RPP25 RPP25L RPP30 RPS11 RPS13 RPS14 RPS15A RPS16 RPS19 RPS2 RPS20 RPS21 RPS24 RPS25 RPS26 RPS27 RPS27A RPS27L RPS28 RPS29 RPS3 RPS3A RPS4X RPS4Y1 RPS6 RPS7 RPS8 RPSA RPUSD3 RPUSD4 RRP1 RRP7A RRS1 RSL1D1 RSRC1 RTCA RUVBL1 RUVBL2 SAFB SAFB2 SAMD14 SAMD4A SAMD4B SAP18 SARNP SART3 SATB2 SBDS SCAF11 SCAF4 SCAF8 SECISBP2 SEPSECS SERBP1 SETD1A SETD1B SETX SF1 SF3A1 SF3B2 SF3B3 SF3B4 SF3B5 SF3B6 SFMBT2 SFPQ SFSWAP SIDT2 SLBP SLIRP SLTM SLU7 SMAD1 SMAD3 SMAD4 SMAD5 SMAD9 SMG6 SMG8 SMN2 SMNDC1 SNIP1 SNRNP27 SNRNP35 SNRNP40 SNRNP48 SNRNP70 SNRPA SNRPA1 SNRPB SNRPB2 SNRPC SNRPD1 SNRPD2 SNRPD3 SNRPE SNRPF SNRPG SNRPN SNU13 SNUPN SPATS2L SPEN SRBD1 SREK1 SRFBP1 SRP14 SRP9 SRPRA SRRM1 SRRM2 SRRM4 SRRT SRSF1 SRSF10 SRSF11 SRSF12 SRSF2 SRSF3 SRSF4 SRSF5 SRSF6 SRSF7 SRSF9 SSB STAU1 STAU2 STN1 STRBP SUGP1 SUGP2 SUPT4H1 SUPT5H SUPT6H SUPV3L1 SYF2 SYMPK SYNCRIP SYNJ1 SYNJ2 TAF15 TARDBP TDRD10 TDRD3 TDRD9 TDRKH TEP1 TFB1M TFIP11 TGS1 THG1L THOC1 THOC3 THOC5 THOC7 THUMPD1 THUMPD2 THUMPD3 TIA1 TIAL1 TIPARP TLR2 TLR3 TLR7 TLR8 TMEM63A TNRC6A TNRC6C TOE1 TOP3B TRA2A TRA2B TRIT1 TRMT1 TRMT10B TRMT10C TRMT112 TRMT1L TRMT2A TRMT44 TRMT61A TRMT61B TRMU TRNAU1AP TRNT1 TRPT1 TRUB1 TRUB2 TSEN15 TSEN2 TSFM TSLIG3A TSN TSNAX TSR1 TSR3 TTC14 TTF2 TUFM TUT1 TUT4 TXNL4A TXNL4B TYW5 U2AF1 U2AF1L4 U2AF2 U2SURP UHMK1 UNK UNKL UPF1 UPF3A UPF3B USB1 USP10 USP39 UTP11 UTP14A UTP14C UTP15 UTP23 WARS1 WARS2 WBP4 WDR3 WDR4 WDR5 XPO5 XPO6 XRN2 YARS2 YBX1 YBX2 YBX3 YRDC YTHDC1 YTHDC2 YTHDF1 YTHDF2 ZC3H10 ZC3H11A ZC3H12A ZC3H12B ZC3H12C ZC3H13 ZC3H14 ZC3H15 ZC3H18 ZC3H3 ZC3H4 ZC3H6 ZC3H7A ZC3H7B ZC3H8 ZC3HAV1 ZC3HAV1L ZC3HC1 ZCCHC17 ZCCHC24 ZCCHC7 ZCCHC9 ZCRB1 ZFC3H1 ZFP36 ZFP36L1 ZFP36L2 ZFR ZFR2 ZGPAT ZMAT2 ZMAT3 ZMAT5 ZNF239 ZNF346 ZNF473 ZNF638 ZNF74 ZRANB2 ZRSR2
Column: supp_gr.258848.119_Supplemental_Tables_S1-S8.xlsx-S1-sequence_information-Unnamed_1
Caption: Supplemental Material

Genes (72): BOLL CARHSP1 CELF1 CELF3 CELF4 CSTF2 CSTF2T DAZ4 DAZAP1 DAZL ELAVL1 ELAVL3 ELAVL4 ESRP1 HEXIM1 HEXIM2 HNRNPA0 HNRNPA1L2 HNRNPA3 HNRNPC HNRNPCL1 HNRNPL HNRNPLL IGF2BP1 KHDRBS1 KHDRBS2 KHDRBS3 LARP6 LARP7 MCM3AP MEX3B MEX3C MEX3D MSI1 MSI2 NOVA2 PABPC5 PCBP1 PUM1 PUM2 QKI RBFOX1 RBM14 RBM24 RBM28 RBM38 RBM4 RBM42 RBM46 RBMS1 RBMS2 RBPMS RBPMS2 RNPC3 SART3 SNRNP70 SNRPA SNRPB2 TARDBP THUMPD1 YBX1 YBX2 YBX3 ZC3H10 ZC3H12A ZC3H12B ZC3H12C ZC3H8 ZCRB1 ZFP36 ZFR ZRANB2
Column: supp_gr.258848.119_Supplemental_Tables_S1-S8.xlsx-S2-PWMs-linear-Table_S2-_PWMs_of_the_linear_motifs
Caption: Supplemental Material

Genes (27): DAZ1 DAZ3 DAZ4 DAZL HNRNPA1 HNRNPC HNRNPCL1 MKRN1 RALY RBFOX1 RBFOX3 RBM4 RBM4B RBM6 RBMS1 RBMS2 RBMS3 RBMY1E RBMY1F RBMY1J RC3H1 RC3H2 RNPC3 YBX1 ZC3H12A ZC3H12B ZC3H12C
Column: supp_gr.258848.119_Supplemental_Tables_S1-S8.xlsx-S3-_PWMs-structured-Table_S3-PWMs_of_the_structured_motifs
Caption: Supplemental Material

Genes (31): ASAH1 CTSG DAZ1 DAZ3 DAZ4 DAZL GC HNRNPA1 HNRNPC HNRNPCL1 MKRN1 RALY RBFOX1 RBFOX3 RBM4 RBM4B RBM6 RBMS1 RBMS2 RBMS3 RBMY1E RBMY1F RBMY1J RC3H1 RC3H2 RNPC3 TEAD1 YBX1 ZC3H12A ZC3H12B ZC3H12C
Column: supp_gr.258848.119_Supplemental_Tables_S1-S8.xlsx-S4-Dependency_matrices-Table_S4-_Dependency_matrices_of_paired_bases_for_the_structured_motifs
Caption: Supplemental Material

Genes (75): BOLL CARHSP1 CELF4 CSTF2 CSTF2T DAZ3 DAZ4 DAZAP1 DAZL ELAVL1 ELAVL3 ELAVL4 HEXIM1 HEXIM2 HNRNPA0 HNRNPA1 HNRNPA1L2 HNRNPA3 HNRNPC HNRNPCL1 HNRNPLL IGF2BP1 KHDRBS1 KHDRBS2 KHDRBS3 LARP6 MCM3AP MEX3C MEX3D MKRN1 MSI1 MSI2 PABPC5 PCBP1 PUM1 PUM2 QKI RALY RBFOX3 RBM14 RBM24 RBM28 RBM38 RBM4 RBM42 RBM46 RBM4B RBM6 RBMS1 RBMS2 RBMS3 RBMY1E RBMY1F RBMY1J RBPMS RBPMS2 RC3H2 RNPC3 SART3 SNRNP70 SNRPA SNRPB2 TARDBP THUMPD1 YBX1 YBX2 YBX3 ZC3H10 ZC3H12A ZC3H12B ZC3H12C ZC3H8 ZCRB1 ZFP36 ZRANB2
Column: supp_gr.258848.119_Supplemental_Tables_S1-S8.xlsx-S6-Conservation-Unnamed_8
Caption: Supplemental Material

Genes (9): HNRNPA1 HNRNPC HNRNPL KHDRBS1 PCBP1 QKI RBFOX2 TARDBP YBX3
Column: supp_gr.258848.119_Supplemental_Tables_S1-S8.xlsx-S8-eCLIP_access_number-Unnamed_1; supp_gr.258848.119_Supplemental_Tables_S1-S8.xlsx-S8-eCLIP_access_number-Unnamed_2
Caption: Supplemental Material

Paper: PMC7397871
